Gene lists read by software from the paper's tables and supplementary files (Rummagene). Names were converted to human gene symbols, whatever the organism studied; row order is not kept.

Genes (23): HAVCR1, FST, SUMF2, FGF23, FGF21, THY1, PVR, FGFR2, SPP1, FOLR2, OXT, FOLR1, HPGDS, CNDP1, MVK, PLA2G1B, LRIG1, ACE2, DDR1, CTRC, PRSS8, BAG6, ASAH2
Column: 44324_2025_Article_57.nxml-Table_1-Protein

Genes (60): PDGFRA, SOST, FOLR1, IL18R1, FAP, FGF23, CCL11, MMP13, CA3, TNFRSF10B, MMP7, MMP12, CA2, TNFRSF10A, SOD1, CASP3, IL33, IL36R, AKT3, FGR, EGFR, MIF, MME, IL4R, SELPLG, AGER, CA1, FCER2, IL2RA, TNFRSF13C, CCL2, MPO, FASLG, TGFB1, METAP2, FGF2, F2R, TNFRSF1A, CD276, ENG, IL13RA1, CX3CL1, HAVCR2, REN, TNFSF13B, ICOSLG, P4HB, EPHA1, FGFR2, CD27, CTSS, PDGFRB, SELP, COL18A1, CDH3, ERBB2, ALCAM, NOTCH3, EPHB4, PTH1R
Column: 44324_2025_57_MOESM4_ESM.xlsx-Supplementary_Data_3-Unnamed_1

Genes (8): SPP1, SUMF2, FOLR2, FGF21, OXT, PLA2G1B, HAVCR1, HPGDS
Column: 44324_2025_57_MOESM7_ESM.xlsx-Positions_proteins-Supplementary_Data_6_Mendelian_randomization_analysis

Paper: PMC11981922
